Source: Rummagene, which extracts columns of genes from supplementary tables. Genes are given as human symbols even where the study used another organism, and not in the table's order.

Genes (5): C2, C6, C4A, C5, C3
Column: main.nxml--Short_form
Caption: synthesized new series C analogs of compounds B1 and B2 by using phosphorothioate linkages (**Table 3**)  MiR-30c analogs and sequences containing GalNAc and different phosphorothioate linkagesC1C2C3C4C5C6

Paper: PMC8980335
